Gene lists read by software from the paper's tables and supplementary files (Rummagene). Names were converted to human gene symbols, whatever the organism studied; row order is not kept.

Genes (63): GAS2L3, RNASE2, CD300LF, SGMS2, TGM2, KCNMB1, FCAR, IL1RN, GBP1, LMOD2, CLEC5A, CD69, TUBB6, IFIT3, RPH3A, CYP1B1, HMOX1, CXCL2, RHOB, KLRD1, JDP2, TREM1, C5AR1, SLC37A2, HBB, ALDH1A1, VCAN, MRAS, STUM, THBS1, GPNMB, ANPEP, BASP1, CXCL10, KYNU, CD163, TMEM52B, PPARG, CXCL8, ADORA2B, PILRA, MMP19, EREG, MYT1L, LAMP3, AQP9, OLR1, SERPINB2, CREB5, FGD4, PTX3, RPS14, CCL3, S100A12, DOK3, CLEC7A, LIPN, THBD, ITGAX, PPIB, MAFB, RSAD2, ASB15
Column: CTI2-10-e1314-s001.docx-1-Gene_Symbol
Caption: five additional patient samples from whom paired sample collection was not feasible (Supplementary table **1**)  Click here for additional data file

Genes (91): IGSF6, MS4A7, SIK1, KLF4, CSF1R, SERPINB2, CREB5, NFIL3, ADGRE3, P2RY1, CSF2RA, HBEGF, SLC16A14, CCL7, CCR1, MAFB, FPR2, SIRPB1, ADARB2, JDP2, ZEB2, MAP7D2, FCER1A, SGMS2, MSR1, LILRA1, FCN1, S1PR4, CMSS1, GAS2L3, EREG, THBS1, NID1, COL18A1, CD300E, LRRK2, C5AR1, FCAR, PYGL, MNDA, CXCL2, SLC7A11, FPR1, RET, FBN2, FCGR2A, RHOB, B3GNT7, DOCK5, SLC8A1, AQP9, LIMS2, CHAC1, TLR4, CX3CR1, TMIGD2, THBD, PPARG, CD163, SGK1, EMP1, SLC44A5, SIGLEC10, EGR1, FCRL1, EGR3, FGD4, LAMA2, SH2D1B, IRAK3, PTX3, TNFSF15, SLC2A14, CXCL1, EGR2, CCL4, CTSW, LYN, MET, MGAM, DUSP6, CLEC7A, GPRC5A, CXCL3, FCGR3A, PLEK, GAS7, MYOM2, RAB7B, MN1, ADGRE2
Column: CTI2-10-e1314-s001.docx-2-Gene_Symbol
Caption: five additional patient samples from whom paired sample collection was not feasible (Supplementary table **1**)  Click here for additional data file

Genes (32): APOBEC3A, SIK1, NAPRT, PRSS23, CCL3L3, EMP1, ZNF319, PTGS2, FEZ1, RNF17, CCL5, FPR1, CXCL10, TNFAIP6, CCL3, NKG7, GJB2, MYT1L, CDO1, CCL2, MCEMP1, CCL4L1, IER3, FCGR3B, SIGLEC5, HLA-DRB5, FCRL6, LONRF2, STEAP4, ZNF90, HLA-DQB1, FST
Column: CTI2-10-e1314-s001.docx-3-Gene_Symbol
Caption: five additional patient samples from whom paired sample collection was not feasible (Supplementary table **1**)  Click here for additional data file

Paper: PMC8296633
